Paper: PMC7721489
Source: Rummagene, which extracts columns of genes from supplementary tables. Genes are given as human symbols even where the study used another organism, and not in the table's order.

Column: OMCL2020-2638130.nxml--Target_gene
Genes (8): SNAI1 BACE1 SIRT1 SYT1 PTEN RB1 SPHK1 CFH
